Paper: PMC11354059
Source: Rummagene, which extracts columns of genes from supplementary tables. Genes are given as human symbols even where the study used another organism, and not in the table's order.

Column: genes-15-00991.nxml-Table_2-Gene
Genes (14): ACTG1, AKT1, CKB, CTSH, GAPDH, HINT1, NME2, PHGDH, POP7, RPS25, RPS26, S100A2, SSR4, STIP1
